Paper: PMC12021272
Gene lists read by software from the paper's tables and supplementary files (Rummagene). Names were converted to human gene symbols, whatever the organism studied; row order is not kept.

Column: pone.0317428.s018.xlsx-Sheet1-Unnamed_1
Genes (11): POU6F2 ZMAT4 SOX6 TF PBX3 TCF4 EMX1 ESRRG TFAP2D RORB PURG
